Paper: PMC12687450
Source: Rummagene, which extracts columns of genes from supplementary tables. Genes are given as human symbols even where the study used another organism, and not in the table's order.

Column: Supplementaryfile2.docx-1-Gene
Genes (6): BAX, BCL2, COL1A1, CREB1, GAPDH, PRKACA

Column: Supplementaryfile2.docx-2-Target
Genes (12): AFP, ALB, CFTR, COL1A1, CYP3A4, FOXA2, KRT7, NANOG, POU5F1, SOX17, SOX9, TBXT
